Paper: PMC3749936 (part 2 of 3)
Gene lists read by software from the paper's tables and supplementary files (Rummagene). Names were converted to human gene symbols, whatever the organism studied; row order is not kept.

Column: pgen.1003709.s001.xlsx-Dataset_S1-OMIM_disease_genes_1
Genes (2126): CAV3, PRKCSH, NOG, RFXANK, SLX4, SGCD, OPN1LW, SDCCAG8, SLC12A6, POLR3A, DYNC1H1, MYO1A, ATP7A, EXT2, PROP1, NDUFS8, CABP4, NDUFAF3, KLKB1, VCP, F13B, SH2D1A, MYO1E, SCN1B, LDHA, SI, KLF11, AFF2, RAB7A, RPS24, SERPINF2, SLC4A4, COL9A1, TPM2, NPHS2, PNPLA6, UQCRQ, GH1, RRM2B, BMPER, INSR, MOG, CNGA1, RARS2, AMT, EXOSC3, NDP, GNAT1, NGF, NHERF1, HOXD13, ANG, TBX5, CFL2, TUBA1A, BLK, CLCN1, COQ8A, MYH3, GUCY2C, MYOT, CORIN, RPGRIP1L, PKP2, CACNB2, MYCN, GDF3, FOXN1, BLNK, RBM20, C6, TNFRSF1A, ALDH4A1, GLYCTK, ALAS2, ALG6, CIB2, EIF4G1, NDRG1, UTP4, TRIP11, PSMB8, AP1S2, LCA5, MID1, LPIN2, TTC8, MTHFR, PDHB, KLK4, DUOX2, TTC21B, ADGRG1, SMC1A, CPAP, ETFB, KIRREL3, SFTPA2, SGCA, LIG1, ADAMTS10, SNAI2, SCN1A, CYP2C19, COL4A4, ABL1, PSTPIP1, CEACAM16, HSD3B7, NAA10, LYZ, KLHDC8B, NTRK2, SLC25A19, TUBB3, ZNF41, ATXN1, RBM10, STRA6, PAX6, SERPINI1, SPTBN2, PNPO, TMEM67, TNFRSF11B, AQP2, GFI1, DNAAF3, WNK1, SLC25A12, SLC2A2, GLI3, UNG, WHRN, ATRX, TRAPPC2, COL10A1, CD96, ZFPM2, CDKN1B, LRTOMT, ALG1, RS1, IMPDH1, GSN, TBP, PRKAG2, ATP2C1, NDUFAF4, RFT1, DMPK, BMP15, MS4A1, SLC36A2, CLDN1, LIPA, MLPH, ABCB4, BAX, NCSTN, LIAS, WNK4, SERPING1, CDKL5, SP7, SMAD4, KRT6B, MATR3, ANO6, SOX2, CFH, CD79A, DIP2B, SRD5A3, TP53, PEX6, CPN1, PDYN, ACY1, SERPINA6, B2M, DDOST, CHUK, SCN9A, PLCE1, PEX11B, AHI1, RAF1, IL36RN, ATP1A3, TAB2, FUS, PLA2G6, OFD1, ENPP1, AKAP9, CRADD, LAMP2, PDE6B, HBD, NECTIN1, HYLS1, CYP1B1, ABAT, TULP1, COL5A1, ABCG8, SOBP, STAT1, PPOX, VANGL1, KIF21A, EP300, MAN1B1, LAMB2, SERAC1, FBLN5, SUMF1, TMEM237, SALL1, PRX, CABP2, CD40LG, AASS, DPYS, CHD7, FAM20A, UROD, MBD5, RFX6, ABHD12, SLC39A4, MEF2C, KIF1B, PGAM2, CLN5, GNAI2, NOP56, PSAT1, MCFD2, GJB6, ACVR2B, REN, NECTIN4, FADD, SEPSECS, CRYBA1, SLC20A2, ATP2A1, LYST, NHP2, FHL1, HPS6, SUCLA2, OPA1, MEFV, TGM1, TMCO1, RAPSN, VCL, HSD17B3, PRICKLE1, KRAS, PIP5K1C, TGFB3, HDAC8, NME8, LAMA3, SLC6A20, MYH6, SLC22A12, ORC4, ACAT1, DNAI1, GAMT, SMPX, COL17A1, ARHGAP26, DIAPH3, TRPS1, ALDH5A1, LIPH, PEX5, NDUFAF1, CNNM4, DOCK6, EFTUD2, DGUOK, AP3B1, SH3PXD2B, ERCC6, GDAP1, NEK1, TGM5, HSD11B1, ROGDI, TCN2, BSCL2, ACVR1, ACOX1, ZFYVE27, SLC3A1, CNTNAP2, VPS35, DNAAF11, CYP2C9, DPM3, TDRD7, GNAT2, CTNNB1, NUP62, CLDN16, PIGA, MXI1, FUCA1, CUL4B, TMPO, GRIK2, PCDH19, AMELX, KLHL7, STX11, NRXN1, SLC9A6, HADH, HMOX1, CR2, NHLRC1, KRIT1, ALOX12B, FGFR3, CRBN, ARFGEF2, BCS1L, RIMS1, PRPS1, ISCU, LRSAM1, STS, PRPH, TBC1D24, SMARCAL1, PHGDH, SCP2, ALPL, FH, FANCF, PITX2, SPART, F5, LCT, TNNI3, ERCC8, RPIA, AGXT, MED23, BIN1, MAGT1, CLN3, KIT, GCK, TYRP1, AMHR2, IRAK4, VSX2, NPM1, G6PC1, PRF1, VLDLR, RNF168, IFITM5, TSPEAR, NEUROD1, PCSK1, RPL26, STAT3, ACADSB, ATXN10, GCDH, SLC24A1, KHDC3L, PCSK9, MYL2, RPS10, EIF2B3, DIS3L2, DSC2, EIF2B4, UPF3B, MFRP, KCNQ1, APCDD1, GATM, SPTA1, DMD, CEP63, RNASET2, CDSN, TUSC3, RTTN, PRNP, COL1A2, GJB2, NBEAL2, CILK1, GRM1, FREM2, ALDOB, SLC45A2, CA2, OAT, ABCA3, MPI, ESRRB, MAPT, ITGB2, RSPH9, PANK2, SPATA16, CHRNA2, SYCP3, DNAJC5, LAMC2, CCDC8, AGPAT2, ABCC9, AMER1, AFG3L2, MPC1, HYCC1, PRDM5, IRF6, TYR, UNC13D, NLGN4X, GLDC, CRYM, NPHP3, ATXN7, SLC7A9, SCN3B, BBS2, PNPLA2, REEP1, KLHL3, TTR, SPTLC2, LRAT, MPL, ENAM, COL5A2, MMACHC, EIF2B5, COG8, ELP1, JPH3, MRPS22, RAD50, P2RY12, ZBTB24, SART3, RDH5, SLC22A5, UMPS, ZBTB16, NDUFAF2, MCOLN1, EPB42, SCN5A, KRT85, ELOVL4, ATR, CLN6, DES, AIFM1, MEGF10, SIX1, CC2D1A, TMIE, STAT5B, CHST6, MGAT2, HIBCH, FAH, CYCS, PRSS12, GRN, IER3IP1, SPG11, NOTCH1, TCAP, TSHZ1, ACTG1, SLC4A11, KCNJ10, TMEM165, HADHB, STK11, H6PD, RPS6KA3, GIGYF2, EYA4, PRODH, DLX5, SGCB, SYP, FYCO1, PDCD10, RUNX2, EIF2AK3, CYP2B6, CYP4F22, FSHB, SBF2, UVSSA, RAB23, RSPH4A, MARVELD2, OPA3, HNF1A, NF2, GSDME, CUL7, PROKR2, FOLR1, AK2, PHKB, CSTB, PLEKHM1, ACAD9, CD40, EPCAM, SERPIND1, IFNGR1, LCAT, F10, CASQ2, C3, TBX22, SEPTIN12, DLD, GLI2, ERCC1, ASAH1, ILDR1, SERPINB6, SCN4B, LRRK2, SMARCB1, TSEN34, FLNA, SLC40A1, COL4A2, OCRL, CSF2RA, OSTM1, POU4F3, P3H2, GLRA1, GFM1, GJB4, NMNAT1, COL6A3, SBDS, WIPF1, NDUFA1, ABCD1, SEC23B, FGF9, BCKDHB, GBA1, ALX3, GPD1L, CTSK, MYH11, ADAM17, ERCC5, KITLG, EDAR, NPPA, PLIN1, ASS1, PFKM, MC4R, GLIS3, TUBGCP6, LAMA2, CPT1A, CHST14, MYF6, HINT1, PAFAH1B1, RIN2, DNAAF5, CRYBA4, PRPF8, TBX21, HRAS, F11, HFE, SLC39A13, POMP, BCKDHA, CYP19A1, CDH3, CCDC40, COG5, KRT5, MTMR2, SLC1A3, SYT14, EHMT1, FANCI, VPS33B, GDI1, MTPAP, SFTPC, CD8A, SQSTM1, IL11RA, ZFYVE26, BMP2, MBTPS2, CCBE1, CAT, CEP41, OPHN1, BAAT, CHRNA1, HSD17B4, ARSL, PEX16, MAFB, TSHB, DAG1, ANK2, GNS, SMOC1, LIPC, BRWD3, COL3A1, APOC3, C9orf72, SCNN1G, SPINT2, NPC1, TAT, BMP4, NDUFA10, DMGDH, PIK3R2, FANCM, TFR2, BBS12, BOLA3, IDH3B, FBP1, ARID1B, ADCY5, OTX2, RAB3GAP2, IL10RA, SLC25A3, C9, IDS, EMD, TBX4, UBR1, PTGIS, YARS1, ADIPOQ, TRAPPC9, TARDBP, PRRT2, DDX11, EGF, TSFM, ATXN3, P3H1, INVS, ITK, PHF8, GP6, CHRNB2, PRKCG, ORC6, TOR1A, EDN3, IL31RA, PLN, PINK1, COG6, SLC16A2, RPE65, CCDC78, MRAP, FBN2, CASK, ASPA, NR0B2, CDH15, IFT80, PCARE, PRPF6, SLC19A2, GOT1, TMPRSS6, RPL35A, WDR11, DICER1, NDUFAF5, UBIAD1, FOXP2, DARS2, MSTN, MYO6, PLA2G7, WFS1, CTC1, SMAD3, RAD51C, SLC35C1, LHCGR, F9, TOPORS, ADGRV1, ECE1, PDE6C, BRAT1, MYD88, NIN, MCPH1, SLC16A12, ACADM, B4GALT1, BFSP1, COLQ, CDC6, BRCA2, TRPM1, FOXP1, SEC63, CATSPER1, STRADA, HADHA, PMM2, PGM1, CLCN5, KCNE2, INF2, ALG13, B9D2, TPO, GTF2H5, PDE6G, NEXN, TINF2, MERTK, COQ6, RAB39B, STIM1, NPR2, ROR2, STXBP1, COL11A1, KANSL1, HUWE1, EPAS1, RBM28, GLRB, MFN2, ACTB, POLG2, FCN3, TPM1, LDLRAP1, HARS2, PYGL, CHRNB1, PAX2, ASPM, RNASEH2B, STX16, TBX19, CYP17A1, CEP290, MTM1, L2HGDH, GAA, G6PC3, ATP13A2, EYS, LMBR1, RSPO1, NEUROG3, F2, SMAD9, COLEC11, SMARCAD1, NAGA, HDAC4, MCC, WNT3, KCNA5, CD19, AP4S1, TRPM6, USH2A, CPOX, PLAU, MYC, HSD17B10, PDE11A, ARG1, FERMT3, LMNB1, CDK5RAP2, WDR72, KCNH2, HPGD, SERPINA1, FUT6, UBQLN2, ZNF750, OSMR, WDR62, FRMD7, KRT17, ANTXR2, FKBP10, SLC25A20, IVD, AK1, IGHMBP2, MASP2, ACP5, TREX1, GRM6, MYH2, CD36, KRT18, MYOZ2, KIFBP, SDHB, KIF5A, SLC25A22, HMGCL, SDHD, ALDH18A1, COL9A3, TMC6, MMAA, KCNK9, KIF7, PITPNM3, FZD4, SKIC2, XK, NDUFV1, IGF1, CHRDL1, HSPB3, MAP2K1, PMP22, OTC, LRBA, UBE2A, WNT4, AP4E1, MAP2K2, MYH9, D2HGDH, ARSA, PKHD1, GNMT, TAP1, POR, GHSR, PSEN1, FBXO7, ERCC4, TSEN2, DNAJB6, CACNB4, ACAN, SLC35D1, TNNI2, PAX9, ARSB, FGG, MYBPC3, CISD2, HTT, CEP152, NDUFV2, USH1C, MASTL, FCGR3A, GDF5, GLE1, ITGB4, CACNA1A, DHCR7, CCN6, CLCN7, KIF1A, HEXA, XPNPEP3, BUB1B, GLIS2, ORC1, ATP8B1, PRRX1, TG, TMEM138, CST3, COCH, LIFR, MTR, SP110, GHR, AKT3, NF1, CERKL, OXCT1, CHMP4B, IRGM, PLCG2, COX14, NOP10, MYBPC1, FLCN, OBSL1, HSF4, RNASEH2C, LFNG, SLC25A15, ADAMTS13, LPAR6, LIPN, KIF22, HGF, WDR19, HPS4, SLC11A2, DST, ABCG5, CYLD, MED13L, DCX, SMARCA2, KIF11, RPS7, SLC26A3, SUFU, NRAS, FANCL, CACNA1S, SARS2, ABCA4, AMACR, CLCNKA, POU1F1, UQCRB, DIABLO, PHOX2B, PFN1, PROM1, STOX1, CDAN1, SLC2A9, SMC3, NEK8, SIX6, COA5, CBX2, APOC2, DNM1L, DCAF17, ELN, PIGO, RELN, TTBK2, SLC19A3, ROBO3, HMGCS2, CLCNKB, ALX1, TMEM126A, EFEMP2, TRIM32, SLC6A5, ARHGAP31, GPD1, NOTCH2, CHMP2B, PEX7, GABRG2, ZNF81, SATB2, TMPRSS15, POLH, BLVRA, TNFSF11, FSHR, SELENON, POLG, KARS1, FKTN, GHRHR, CHRM3, DPYD, ST3GAL3, CD151, PSAP, PALB2, ARHGEF6, MSRB3, ATM, COL6A1, RPS19, HPRT1, ETFA, CA12, PLCD1, DYM, POMGNT1, COX4I2, TGFB2, P2RX1, B3GAT3, FANCB, VIPAS39, DYRK1A, PYGM, PEPD, NT5E, MOCS2, LDHB, MAP3K1, IL2RG, FLT4, BLOC1S6, SCN4A, CP, CNGB3, SOD1, PNPT1, ARL13B, DCC, HSPG2, ADAMTS2, PDSS1, AKR1D1, TTPA, GATA1, NIPAL4, UBE3A, FLT3, SCN8A, COL4A5, ITCH, SFTPB, LRP4, PDE6A, CLEC7A, THPO, CPA6, HSD3B2, COL18A1, CD2AP, TDP1, TMPRSS3, KCNJ1, SETX, SUOX, MYH14, ODAPH, CDT1, KCTD7, SLC5A5, PHKG2, YARS2, AKT2, SPINK1, HTR1A, GP1BA, LGI1, ADK, NOTCH3, FGF23, BTK, JAK2, C1GALT1C1, ZDHHC9, MCCC1, MLC1, ZFAT, TCTN2, NDUFB3, BBS10, GPSM2, CBL, PAX8, DUOXA2, SURF1, AIP, DYNC2H1, KRT1, HEPACAM, SLC5A1, FMO3, GBE1, MANBA, EGR2, ADAMTS17, TIMM8A, RPGRIP1, ALDOA, CEP135, SAR1B, MYOC, ADAR, EPB41, PAX4, CNTN1, PDGFB, TGFB1, CTSA, KCNMA1, PTPN14, NPHS1, APP, CFAP57, DNAH5, SLC35A1, GORAB, GATA3, GPR179, APTX, SAMHD1, BRAF, HARS1, SGCE, MYLK2, TSPAN7, TMEM70, FAS, DOCK8, BPNT2, CFTR, WASHC5, ENO3, ACTA1, ZNF513, SDHC, CHRNA4, KCNE1, FMR1, HOXB1, GCH1, HPS1, ANGPTL3, NDUFS4, KRT14, F7, EDNRB, SOS1, CEBPE, SCNN1B, KDM5C, ZNF592, ALDH3A2, MYO5A, BFSP2, PSEN2, CD79B, TYROBP, BRIP1, ALDH6A1, CACNA2D4, PDGFRA, HOXA1, SLC7A7, KRT10, FANCA, SMO, TRPM4, DCLRE1C, NT5C3A, HSPB8, BEST1, APRT, TGFBI, F8, SLC2A10, NHEJ1, DNAI2, FGD4, KRT83, TAPBP, CYP27A1, PLOD3, MYO5B, OTOA, MPZ, IL1RAPL1, NFU1, APOA5, CLRN1, HPSE2, BBS4, CSF3R, MPDU1, ABCB11, ATP1A2, LTBP2, RMND1, ABCC6, ANO10, PCCB, KRT3, SYNE1, HAX1, NTRK1, RHAG, KRT6A, SPINK5, DIAPH2, PDE6H, ZNF423, PHYH, PTCH2, FANCE, DSC3, RAB3GAP1, BANF1, NDE1, GAN, CAMTA1, ATP5F1E, BCKDK, EPB41L1, GLB1, RNASEH2A, EBP, GRHPR, SLC33A1, EDA, HOXD10, IQSEC2, BBS5, EVC, SPECC1L, TP63, CTSD, RP2, SLC52A3, TECTA, RAI1, SLC25A13, DPY19L2, HPS3, PLG, UPK3A, ATN1, IL21R, MYL3, GCNT2, GK, COX10, TPM3, AKR1C2, ACTA2, SLC12A3, GATAD1, CA8, KRT2, TRPC6, ADSL, L1CAM, KCNE3, TUBB1, MMP2, NNT, AP4M1, PHF6, HTRA2, TSPYL1, RBM8A, TEK, CTDP1, PTS, ANO5, GNRH1, FRAS1, ITPR1, CRB1, TCF4, KANK1, PHKA2, CYP27B1, TYK2, SLC5A2, TIMP3, FLNB, RYR2, C2, COL7A1, SNCA, CHST3, EPHA2, NSDHL, APC, MOCS1, ALDH7A1, FLNC, TUBA8, IRF1, DHODH, COG7, CYBB, RLBP1, MATN3, PROC, TCIRG1, FLG, GPC3, UROC1, DLG3, CCT5, CACNG2, TPMT, BMPR1A, ALG9, SCO2, ZAP70, KCNJ13, HGD, ACVRL1, ANKRD26, ELANE, PDSS2, NAT1, MKS1, NDUFA2, ALX4, MTAP, COMP, DPAGT1, MMAB, DSP, NFIX, RBBP8, CYP11B2, MECP2, EXT1, MPO, NDUFA12, FGF10, COX6B1, FXN, EYA1, CTH, FOXRED1, SIL1, XPA, VHL, ACSF3, KCNQ2, TACR3, RDX, PITX1, GRXCR1, AAAS, KRT12, DMP1, PUS1, KRT9, FTO, KCNJ2, SLURP1, NFKBIA, WNT10B, CRLF1, JUP, SLC6A8, AAGAB, CHM, PLCB4, NPHP1, CCDC50, CLDN19, TGFBR2, AIPL1, PTH, GNPAT, ECM1, B9D1, UGT1A1, SDHAF2, DTNBP1, PDE8B, PCDH15, ABCD4, ST3GAL5, TAP2, RAD21, SERPINE1, AIMP1, STXBP2, NDUFS7, MFSD8, FGFR2, COG4, FTL, CYP24A1, LHFPL5, CFAP418, ATP6V0A2, OPN1SW, LDB3, ADAMTSL4, ACO2, PEX19, POMGNT2, PPARG, ACTN4, C8A, GGCX, SEC23A, GJB1, NEU1, CYB5R3, IL1RN, NDUFAF6, AARS1, PLCB1, SLC2A1, ABCC8, SAG, ABCC2, MLH1, RPL5, ATIC, GUCA1B, DCN, BLM, PNP, DSG2, NOS2, FKBP14, AVPR2, TGFBR1, COX15, GJA1, OCLN, CC2D2A, SECISBP2, IGBP1, SUCLG1, TMC8, LAMC3, PRPF31, FZD6, BDNF, VDR, EIF2B1, TBX3, MMP1, KCNQ3, PPIB, KRT74, GPC6, ETHE1, GIPC3, RP1, RPL11, AGRN, MAT1A, GPR143, PHKA1, SRP72, DKC1, CD4, ABCB7, MOGS, IMPG2, PLEKHG5, HGSNAT, DYSF, GALK1, ADA, PDHA1, WDPCP, DRD2, ATP6V0A4, HAMP, PPP2R2B, UMOD, GNRHR, ATP2A2, NPC2, PLOD1, GALNS, SPAST, PRPH2, DSPP, AARS2, DNM2, KDR, GPHN, LMX1B, PROK2, WNT7A, CEP164, ZIC3, NR0B1, DNAJC19, SKIC3, CASP8, ETFDH, WRN, ITGA2B, ITGA3, FGB, NPHP4, AGTR1, LMAN1, C19orf12, B4GALT7, CHN1, CASP10, CPT2, HPD, GLA, MMP9, IQCB1, CNBP, NHS, ACSL4, LRRC8A, DDB2, C5, CEP57, COL11A2, XDH, SPTLC1, TMC1, COL4A3, DHDDS, VAX1, TUFM, USH1G, VPS37A, ATP7B, LMF1, CSRP3, VAPB, TALDO1, LRP2, PAX3, NDUFS6, UROS, ORAI1, HNF1B, ENG, ALG3, ICOS, SCNN1A, COL6A2, PEX26, MMUT, SNAP29, EDARADD, PLEC, PGK1, CLCF1, PLP1, COQ9, PARK7, PIGV, AR, GPI, FIG4, CLN8, SMS, KERA, ACTN2, TBCE, CALM1, CSF1R, CLDN14, RGS9, RASA1, CFI, SLC26A5, TLL1, COG1, MYO3A, RTN2, ALAD, CYP11A1, TFAP2A, DLAT, MCM6, LOXHD1, VWF, GALE, CACNA1C, MTTP, PRG4, TMEM43, GAD1, HPS5, NCF4, ZNF674, MRE11, FXYD2, HCCS, MKKS, WDR36, NUBPL, GRIA3, TH, SUMO1, BTD, PEX12, CCDC39, ATPAF2, ALOXE3, MED12, QDPR, TSC2, SLC25A4, SPTAN1, CD59, POLR3B, SLC26A2, CRYBB3, HLCS, SERPINF1, STIL, POLR1D, FREM1, ZEB2, CAV1, ANKRD11, TCTN3, RD3, FANCC, PYCR1, FGD1, ATL1, MGP, GUCA1A, HK1, PSMC3IP, BAG3, EARS2, KDM6A, PIGN, PEX3, AIRE, CNNM2, BCO1, SLITRK1, PRICKLE2, POC1A, PC, HMBS, SC5D, SETBP1, TTN, FGFR1, HCFC1, MEN1, SLC26A4, CITED2, RHO, PTPN11, CD81, NR3C2, PEX14, EMX2, MAPK10, HYAL1, SLCO1B3, LEMD3, CTNS, GRIN2B, NSD1, CHKB, FBN1, RBPJ, SLC12A1, DLX3, LAMB3, CYP7B1, LRPPRC, PER2, GLUL, MUSK, MYH7, BPGM, POMT1, EFEMP1, CYP26B1, MTRR, SMARCA4, MCCC2, SMPD1, EPX, GALT, SYNE2, COQ2, POLR1C, SIX3, LBR, SMOC2, CD320, CYB5A, SLCO1B1, SH3BP2, HSPD1, CETP, DSG1, CD247, RAB27A, ERCC2, GATA2, KCNA1, CIITA, WT1, MED25, RSPO4, CACNA1D, SCN2A, KRT8, FANCD2, NKX2-5, NSUN2, RP9, SCO1, ANOS1, HBG2, LHX4, TPK1, RAG2, FANCG, TEAD1, VKORC1, GUCY2D, TNFRSF11A, SNCB, HOXA2, CYP11B1, KRT16, FUZ, FAM20C, MTO1, SPRED1, AGK, CDHR1, PKLR, ADAMTS18, C1QA, ABCD3, THAP1, SLC6A3, TNNC1, SNRNP200, DCTN1, SLC27A4, CXCR4, PRKN, RPS26, DHFR, PAK3, DNAJB2, PIGM, CCM2, DNAAF19, NODAL, CBS, AGA, IFT140, PIKFYVE, DDC, FASTKD2, F13A1, SLC16A1, LTBP3, MRPL3, GFAP, HRG, AGPS, MAK, CA4, PRSS1, ZMPSTE24, C7, USB1, NDUFS3, AGTR2, RIPK4, SOX9, AGL, NAGLU, TGM6, OPTN, PTCH1, ITM2B, RAC2, C1QC, NCF2, GCSH, TNNT2, TRMU, SNIP1, CHRND, ABCB6, GDNF, PAH, AP4B1, LITAF, DTNA, ADAM9, SDHA, TSC1, ERBB3, LRP5, TAF1, ABCA12, ARHGEF9, F12, PIGL, CDON, TBX20, TNNT1, TFG, SIGMAR1, DNASE1L3, NDUFA9, RPGR, MYH8, FOXI1, LPIN1, FTSJ1, ERLIN2, PCNT, CARD9, NOD2, PNKP, HSD11B2, SRCAP, CPLANE1, MTRFR, PRCD, COL9A2, SPATA7, BMPR2, RP1L1, IDH2, DPM1, NSMF, PEX2, AXIN1, SEMA4A, TREM2, ZFP57, DHCR24, PKP1, MVK, RAB18, DSG4, CRX, HR, ZEB1, TGIF1, NIPA1, JAK3, ACAD8, KCNJ11, RETREG1, CHSY1, VPS13A, IHH, GYG1, LDLR, UBA1, CFP, ROM1, CANT1, RGR, CAVIN1, PSENEN, HEXB, KRT13, KRT4, THRA, NDUFS1, POU3F4, RUNX1, NLRP3, SH3TC2, UPB1, TBX15, SLC34A3, RB1, TJP2, SOX10, OTOF, TNNT3, MYO7A, CSTA, CTSC, ACTC1, C8B, SERPINC1, ERCC3, AUH, ITGA7, MYO15A, SLC17A5, MUTYH, IL7R, CHRNG, DBT, SLC34A2, WAS, FA2H, MCEE, ARID1A, IFT122, DNMT3B, NAGS, CSF2RB, AHCY, IL17RA, CNGA3, FGF14, PEX1, AICDA, CDH23, CACNA1F, TACSTD2, GALC, SERPINA3, SRPX2, CAPN3, SLC6A2, IL2RA, DNMT1, BMPR1B, BBS7, TRIOBP, C1S, CFAP53, PQBP1, MMP20, LIG4, MMADHC, SGCG, ITGA6, GSS, GRHL2, ANKH, FLVCR2, CD3D, ATXN2, CALR3, TAC3, HNF4A, CUBN, CREBBP, SCARB2, ST14, SLC17A8, RAG1, TOP1, FN1, ABHD5, PAPSS2, SGSH, PORCN, KNL1, FTCD, GNAI3, EIF2B2, SLC6A19, POMT2, PKD2, SLC25A38, PTPRC, PRKRA, DNAL1, ALG12, TMLHE, SHOC2, TF, GCLC, PTPRO, PEX10, CYP2R1, SLC52A2, ALMS1, FGF8, RFX5, NIPBL, CRELD1, HESX1, SLC10A2, XIAP, NDUFS2, IL17F, MYLK, EZH2, TRIM37, BCOR, WNT5A, TPP1, PCCA, CRYAB, EVC2, CNGB1, VRK1, CUL3, PRKAR1A, PDZD7, C1QB, RAB40AL, MPV17, SEPTIN9, KCNQ4, FOXG1, SEMA3E, TNFRSF13B, EFNB1, ASXL1, FECH, MED17, BBS1, ACADS, ZNF711, ANK1, TCOF1, MITF, SPG7, STAR, GUSB, HOXA11, TK2, TSEN54, GYS1, ASL, JAM3, SLC34A1, TSPAN12, TRPV3, GFPT1, TRPV4, IYD, SALL4, ARL6, IFT43, SLCO2A1, FLVCR1, DBH, KAT6B, PEX13, SHROOM4, PDP1, MC2R, GRIN1, GLUD1, SACS, LMNA, WDR81, TBXAS1, RNF170, FAM161A, GNPTAB, LARGE1, KCNJ5, COL4A1, BMP1, MMP13, GJA5, SF3B4, FASLG, MSH2, NBAS, VCAN, ESCO2, DIAPH1, RDH12, ARHGEF10, FOXP3, GOSR2, CHAT, ZNF644, ALG11, MAN2B1, ATP6AP2, GRIN2A, DDR2, ROBO2, GYS2, PLOD2, PLA2G5, GM2A, TFAP2B, PPT1, SLC30A10, MASP1, PHEX, ACADVL, CHRNE, WDR35, KCNV2, WRAP53, RYR1, NEB, TECR, PROS1

Column: pgen.1003709.s001.xlsx-Dataset_S1-OMIM_Recessive
Genes (815): EYS, F11, MYO15A, DKC1, LOX, PRKN, TCTN3, HSD17B3, SLURP1, KARS1, SPTA1, KNG1, LAMA3, RBM8A, PLOD1, TYR, SELENON, CLRN1, BCAM, MSRB3, SCARB2, USH2A, F9, ALPL, SLC2A10, MITF, CYP11B2, SYT14, PROM1, GLUD1, MYO3A, WRAP53, AMACR, LRBA, AVPR2, KCNV2, CYBB, NLRP7, PNPLA6, LMNA, ADAMTS10, ST3GAL3, WDR72, CACNA1S, WNT4, MCPH1, GPR143, OTOA, HNF1B, TBC1D24, KCNJ10, SLC5A2, FBLN5, RIPK4, TMPRSS6, TTC8, SERPING1, MYOC, REN, TNNI3, TP63, SLC27A4, TSPEAR, TECR, ARSB, TNFSF11, RIN2, PAH, SACS, EIF2B5, MSTN, ABCD3, HAX1, SP110, PNP, SBF2, PYGL, SLC25A22, SLC26A4, RLBP1, ATP13A2, ABCB7, AHI1, HESX1, FGFR2, PCDH15, ICOS, ACAN, ENAM, ATP2B2, G6PC3, MED23, FXN, TGM1, CA2, ATP6V0A2, USH1C, VHL, SURF1, LRP4, PARK7, P3H1, SIL1, TUSC3, VANGL2, CFAP418, TNFRSF11A, MCM6, DMD, NEB, SBDS, GDF5, LRSAM1, STAT1, EDAR, FGFR3, PYCR1, CABP4, SDHC, GHSR, CHM, NF2, PDZD7, CASQ2, EDARADD, FAM161A, POMT1, COQ8A, TMEM67, PTPRC, MATN3, FLT4, CRLF1, MYO6, SLC33A1, EPCAM, MPZ, FREM2, SLC26A2, PDE6B, CCN6, F10, ADA, CDH1, GJB6, L1CAM, CEP152, FKTN, NEK8, DPAGT1, TMEM126A, TK2, ABCA4, TICAM1, IFNGR1, SCN8A, CLN8, SH3PXD2B, FIG4, SPG7, SAG, VPS13A, RELN, CDH23, CCDC39, STS, CHRNA1, CX3CR1, ATP6V1B1, FLG, IL2RG, SERPINF1, SLC34A3, IRAK4, CXCR4, IL36RN, NAA10, GUCY2D, FLNA, ALMS1, NCF4, SLC25A4, CCT5, TECTA, MFN2, WFS1, MYO7A, CFH, IHH, FANCB, ABHD12, PRRX1, PSEN1, BTD, CCR5, NAGLU, VLDLR, ANO5, ME2, BAX, DAG1, MFSD8, AASS, SLC52A2, CBX2, ARFGEF2, AP4E1, ST14, MYO5A, TNFRSF11B, SLC17A5, DNASE1L3, CLDN19, GRN, DHDDS, GJA1, GLRA1, SLC5A5, BCS1L, TGM5, POLR3A, FOLR1, TMPRSS3, MAN1B1, NME8, ILDR1, FCN3, CSTA, ABCC2, PLEKHG5, ZAP70, STK4, PITPNM3, GLIS2, CNGB3, PTH, FCGR3B, AMHR2, F2, TDP1, PRPS1, CEBPE, TSG101, INVS, GNRHR, MRE11, GGCX, HSPG2, ROM1, RAB3GAP1, AMELX, TCIRG1, TTN, NTRK1, MAT1A, SOD1, COL11A2, THRB, GRIK2, FUS, TGFBI, MTPAP, CLCN5, CHST3, NPHP1, CERKL, TREX1, ABCG5, PLOD2, CRB1, TUBB1, CHUK, MUTYH, IL7R, RYR1, HSF4, TRPM1, SGCD, PRCD, MFRP, ABCG2, CRADD, TLR2, AP4M1, SMARCB1, SEMA4A, TDRD7, AICDA, CCS, EGR2, ATR, PLCD1, ABCB6, AUH, MTM1, CYP7B1, SOBP, OSTM1, ECM1, SLC25A38, KRT10, NHP2, ACTA1, SMPD1, CAV3, RRM2B, ALX1, SLC24A1, HR, WDR81, ALX3, COL9A1, RAG1, MAP2K1, RDH12, MVK, AP4B1, ATP7A, UTP4, NGF, CHRNG, ERCC5, COL1A2, GAD1, FAS, PPIB, WNT7A, ANKH, ADAMTSL4, PCARE, CD40, SEC23A, ITK, AGPAT2, FOXP3, NPHS1, FOXI1, DNAH5, KCNJ13, CRYAB, BBS2, PLA2G6, KCNJ11, KRT5, CFAP53, POLR3B, CRBN, CP, FBXO7, POLG, GLIS3, HPSE2, SMARCAL1, RFX6, SLC26A3, PTH1R, CAPN3, AP1S2, CHKB, CC2D1A, BMP1, SLC6A5, ELANE, WT1, NOD2, DNAJC19, TNF, HPGD, CD79B, COL3A1, MC4R, SAR1B, PLA2G7, MOCS2, KCNQ1, BEST1, SPINK1, TULP1, NRXN1, ITGB4, PKD2, SGCA, PTPRR, PTS, FECH, ISCU, SLC45A2, DMP1, PRICKLE1, SETX, GPC6, PAPSS2, SP7, ZBTB16, SMS, AQP2, CPAP, INSR, GRM6, MAPT, ABCC11, SLC39A4, GP1BA, IL12RB1, POMGNT1, COQ6, NUP62, PDE6H, IYD, PSMB8, FERMT1, TYK2, LPAR6, COX15, GRXCR1, PHKG2, LOXHD1, PDHX, ATP6V0A4, RBM10, CNNM4, CA8, MEGF10, CLCN7, CDK5RAP2, CHRNE, CDH3, RPGR, WAS, FBN1, NHLRC1, FKBP10, BBS12, MCM4, NT5C3A, CST3, FLVCR1, MMP20, TBCE, SLC19A3, BIN1, ABCC8, TRIOBP, RAPSN, CHSY1, AKR1C4, SGCB, ELOVL4, CUBN, EDN3, CPA6, DSP, SPINT2, RPGRIP1, RTTN, PKLR, GH1, COL4A3, SLC6A4, COL6A1, TSHB, PEX7, SDHB, ADAM9, GFPT1, AURKC, COLQ, PRSS12, FREM1, GHRHR, NPR2, BICC1, ENPP1, LTBP2, DOLK, WNK1, SLC3A1, LRP5, NDP, POR, L2HGDH, ABCC6, GNAT2, SCN9A, HEXA, DOCK6, PINK1, FRMD7, EYA1, NCF2, PAX4, SGCG, SLC39A13, ST3GAL5, FA2H, COQ9, OCLN, UCHL1, KERA, JAK3, GIPC3, TH, DBT, MARVELD2, BBS1, HPRT1, EIF2B4, DHCR24, RSPO4, GPR179, SPART, CSF2RA, GALNT3, SEC23B, APOL1, WNT10B, AGPS, TBXAS1, SERPINB6, BDNF, ANGPTL3, CORIN, CRYBB3, RAB27A, AP5Z1, SLCO2A1, PDE6G, RD3, SYNE1, DOCK8, GCK, PSPH, CUL7, OPTN, FGD4, RBBP8, ITGB2, PDHA1, IMPG2, EVC2, CEP290, NSUN2, PEX6, RHO, PRX, SLC25A13, PHKB, PRG4, IL4R, AP4S1, SCNN1B, CRX, MERTK, SLC4A11, TRAPPC2, CHAT, TRIP11, RPE65, MMP2, COL6A2, ATM, TPO, AP3B1, AGK, ZNF513, KNL1, FSHR, PMS2, FAM20C, CNTNAP2, GAN, GJB2, NR0B1, ORC1, AR, CTNNB1, LIFR, EGFR, TAF1, CPN1, IL12B, SGCE, ESRRB, SLC2A1, EXOSC3, MKKS, ZNF592, CTDP1, CLDN14, TACSTD2, ABHD5, LRP6, TIMP3, PLG, KCNQ4, COL4A5, SRD5A3, HGSNAT, RP9, ITPR1, COL11A1, DNAJB2, LIPN, DYSF, GCH1, PLEKHM1, CYB5R3, NBEAL2, CLDN16, LHFPL5, CNGB1, TMC1, ALOXE3, CYLD, SDCCAG8, PMM2, PDE6A, MAK, CTSD, MMP13, PEX2, CEP135, CXCL12, OFD1, OTOF, ANO10, TPM3, BFSP1, GRM1, PROS1, FGF23, NIPAL4, NSDHL, LTA, ERCC6, PKHD1, UBR1, MGP, NOP10, RFXANK, B3GLCT, COL4A4, DHODH, CDKN1B, SEMA7A, COL6A3, ATOH7, RDX, GSS, CTSC, LIPA, ESCO2, HOXA2, TNNT1, EIF2B3, COMP, SLC26A5, LBR, NDRG1, GNRH1, VSX2, HEPACAM, BUB1B, KLHL3, CYP1B1, PRKCG, TMIE, GUSB, ABCA12, HINT1, CLCN1, MYH11, DLX5, BBS7, ARSL, ABCD1, LDLRAP1, OPN1LW, HGF, DCTN1, CDHR1, SCNN1G, POU1F1, FZD6, RAB23, USH1G, AKR1C2, COL7A1, SH3TC2, LRP2, ZMPSTE24, STIL, SCNN1A, RP2, GATAD1, SLC10A2, NPHS2, ATP2A1, MYL3, CLN6, CISD2, CHST14, WNT3, EGF, KRT14, NHS, ANK1, TG, TTPA, ASPM, ELN, IGHMBP2, CEP57, SPINK5, SLC12A6, SLC12A3, CNGA1, ZFYVE26, TRIM32, TRAPPC9, SLC6A19, EIF2B1, KRT1, CTSK, AFG3L2, LPIN2, ABCG8, ROR2, FH, CD36, APP, SERPINH1, FYCO1, SRCAP, GBE1, NPHP3, MEFV, CARD9, WNT5A, HSPD1, GDAP1, CIB2, PYGM, LFNG, CC2D2A, VRK1, PROC, EDNRB, RB1, VWF, LRTOMT, ALAD, SPG11, IDH3B, NR3C2, ALOX12B, MMP1, DNMT1, SUCLG1, DSG4, ADGRG1, PMP22, STX11, LAMC3, PLEC, DYM, DSG2, RP1, GLB1, ARL6, AGTR1, SCN5A, CD3D, EFEMP2, MPI, HMBS, LIPH, KLK4, LHCGR, EPB42, MGAT2, ERLIN2, ADGRV1, HADHA, GCM2, LMAN1, LAMB2, PAX6, PLP1, MRAP, ALDH18A1, COL9A2, PLAU, MKS1, RGR, KIF1A, MC1R, AIPL1, RDH5, WHRN, PPARG, COL18A1, MMP9, COL17A1, POC1A, PIGL, CNGA3, GPSM2, CA12, SNCA, LPIN1, FGG, CACNA2D4, TCAP, WDR62

Column: pgen.1003709.s001.xlsx-Dataset_S1-OMIM_Haploinsufficiency
Genes (173): SCN1A, APC, SPRED1, FOXG1, BRAF, GLI3, GATA3, KAT6B, COL10A1, PITX2, FGFR2, SPECC1L, RELN, REEP1, SALL4, TP53, EYA1, PAFAH1B1, SLC33A1, OPA1, GSDME, PORCN, EDN3, HOXD13, PSENEN, ATR, GABRG2, DICER1, NFIX, SOD1, GCH1, SI, SLC40A1, TSC1, ATP2A2, ABCC8, CHD7, TCOF1, KRIT1, FOXP1, MYCN, SALL1, PKD2, NCSTN, DYNC1H1, TGFB2, GATA2, MYBPC3, POLG2, RUNX1, BMPR2, FGFR1, CHRNA4, SUMO1, LMX1B, FSHR, DCC, SBDS, ARID1B, RBPJ, PPARG, ITPR1, GRN, RXFP2, TOPORS, TCF4, IGF1R, DMD, DYRK1A, EHMT1, ATXN10, FOXP2, STXBP1, GDF5, COL3A1, FBN1, BMP2, NLRP3, STK11, NKX2-5, KCNH2, RUNX2, HDAC4, CREBBP, KCNQ2, MAPK10, KIF1B, ABL1, PRPF31, NFKBIA, SMAD4, RAD51, RPS19, COCH, KRT74, SLC2A1, NOTCH1, PAX2, ATL1, DSP, LGI1, MYF6, TBX5, MYH9, MPZ, PAX9, ZEB2, RAI1, SCN8A, LEMD3, TP63, PAX6, COL6A1, CD2AP, TYRP1, KANSL1, PLIN1, BUB1B, MAPT, ELN, AFG3L2, ZMPSTE24, MITF, NF1, SIX3, ATP2C1, ATM, BCO1, LHX4, TPM1, TRPV4, GCK, NRXN1, TRPS1, PRKAR1A, SOX9, PRRT2, LMNA, PTH1R, NPM1, KCNQ4, SMARCB1, PAX3, PHEX, SOX10, PTCH1, SPAST, MC4R, SF3B4, SOX2, NSD1, KRT5, ATP1A2, COL5A1, DSG1, CAV3, IRF6, FGF10, MEF2C, CNTNAP2, ENG, EFTUD2, SATB2, PHOX2B, PITX1, MBD5, TAB2, SLC20A2, ANK2, PAX8, ALX4, ACVRL1, TBX3

Column: pgen.1003709.s001.xlsx-Dataset_S1-OMIM_Dominant_Negative
Genes (363): HMOX1, ORAI1, RRM2B, SMARCE1, TFAP2B, WNT4, MLH3, TOPORS, EIF4G1, SOD1, ARFGEF2, FAS, APC, LHX4, IL2RA, WNT3, RHO, TBXA2R, EDARADD, ETV6, MYOC, ZBTB16, CRX, SH3BP2, IRF6, ERBB2, SIAE, CSF3R, TNFRSF13B, LMNA, KCNQ1, ACVRL1, AQP2, EGR2, PTPN11, ANTXR1, FBN1, ZMPSTE24, PAX6, NOTCH1, MEF2A, GLI3, CLCN2, VAPB, RIMS1, MYO5A, F11, TBX21, GCH1, TPH2, HOXD13, GJB2, IGF1, GLA, KCNJ1, SMARCA2, GRIP1, SPAST, ANKH, PAX8, VAX1, HNF4A, VDR, BRIP1, PSEN1, KCNK18, TSG101, PMS2, WT1, CXCR4, ALX4, PTS, TNNT2, SLC40A1, CBL, TFAP2A, SLC6A5, WNK4, SALL1, MPZ, AMHR2, ACTA1, SART3, GDAP1, CFTR, MED12, MYH7, TNNT1, CRYAB, APP, NKX2-5, PCSK9, VCL, MYH9, TRPC6, COL7A1, LMNB1, TREX1, NOD2, TGFBI, PAX3, SMC1A, CAV3, TTN, HDC, KRT14, IL12RB1, AFG3L2, MITF, GSDME, SMAD3, STAT5B, GABRA1, IGF2R, COL11A1, KCNQ4, STAT3, JUP, TARDBP, RUNX1, CDH1, IL17F, PRRT2, ABL1, RAD21, TECTA, SFTPC, PKHD1, LBR, F10, MFN2, SOX10, ROBO2, KCNQ2, LRP6, CCND1, DNM1L, OTX2, TGFB1, COL5A1, MLH1, KCNA1, MATN3, PDE4D, RAB27A, WRN, GALT, LGI1, GJA1, ELANE, RIN2, STIM1, COL9A1, FXYD2, WNK1, DSPP, CASP10, TOR1A, XRCC2, GFI1, ACSL4, TCF7L2, COL10A1, MYBPC3, PRPH2, TRAF3, SPTAN1, IGF1R, CLCN1, LMX1B, PHEX, CTNNB1, PLCE1, GH1, SALL4, IL2RG, SLC34A1, UGT1A1, NOTCH3, PRNP, ATM, BMPR2, KRT8, MDM2, INSR, TNFSF11, MYH11, SMARCB1, PIK3CA, GJB4, NAGPA, PDYN, KCNJ2, COL6A2, DCTN1, FLT4, MC4R, NFIX, RAC2, GATA1, TNF, KRAS, MYD88, ADIPOQ, AKT1, P2RY12, BDNF, TBX20, NTRK2, SMARCA4, PROKR2, BMPR1B, USF1, TICAM1, KCNJ5, GABRG2, EHMT1, AIRE, HNF1B, TP63, PRPF31, DISC1, HTT, NEXN, DMPK, NDUFA13, CREB1, EXT1, PRICKLE1, SMC3, SLC2A9, GHR, GDF5, CHMP4B, FGD4, GALE, GJC3, KRT12, NR0B1, COL9A3, TGFBR2, SCO1, BCO1, FANCC, TAB2, KRIT1, RAD50, COL6A1, KCNJ11, CDKN1B, COCH, ENG, RBBP8, IHH, MAD1L1, WNT10B, GNRHR, CACNA1A, NLRP3, ATL1, MYO7A, KCNK9, EYA1, LHCGR, FGF10, MC3R, SGCD, TIRAP, BMP15, SETX, GJB1, PROZ, GLRA1, RNASEL, HSD11B1, KIF5A, FGFR1, ZNF423, BICC1, APCDD1, TP53, EDN3, SLC25A4, SOX9, CDKN2A, TGFBR1, DNAJB6, RUNX2, CHUK, MCCC1, HRAS, GJB6, FUS, ALPL, SLC1A3, PPARG, NFKBIA, IL12B, FGF8, THRB, PMP22, ELN, IFNGR1, AARS1, KAT6B, CLCN7, CYP11A1, VWF, SYNE1, FLNC, P2RX1, KRT16, KRT18, KCNH2, DES, KIT, FMR1, SRCAP, SCN1B, BRAF, KCNE3, COL3A1, POU1F1, GATA2, SCO2, PIKFYVE, KRT1, SEMA3A, KDR, SPTLC1, GLI2, STIL, PITX2, BRCA1, RYR2, WNT5A, SLC2A4, SCN2A, CSF1R, GRIN2A, LRRC8A, FHL1, MYL3, ACVR1B, KRT3, RTN4R, TRPS1, CTSK, IL1B, SLC2A2, CPT2, ATP7A, HNF1A, EGFR, EDAR, XIAP, SYCP3, THRA, FASLG, CDKN1A, NRAS, TINF2, KRT9
